Paper: PMC12807465
Source: Rummagene, which extracts columns of genes from supplementary tables. Genes are given as human symbols even where the study used another organism, and not in the table's order.

Column: jci-136-196495-s115.pdf-12-Gene_Name
Genes (10): AURKB, CCNA1, CCNA2, CCNB1, CCNB2, CCND1, CDK1, DDIT3, GAPDH, UBE2C

Column: jci-136-196495-s115.pdf-13-GADD34
Genes (12): BRCA1, BRCA2, CHEK1, EDEM1, HYOU1, PARP2, PDIA4, PMAIP1, PRKDC, SEL1L, XRCC2, XRCC3

Column: jci-136-196495-s116.xlsx-Sheet1-Unnamed_1
Genes (212): ABCF2, ACADM, ALDH18A1, ALYREF, AMOTL1, ARF4, ATAD3A, ATP1A1, ATP2A2, ATP5F1B, ATP5F1C, ATP6AP2, ATP6V1A, ATXN10, AUP1, BZW2, CALM1, CAND1, CAND2, CANX, CCPG1, CCT3, CCT6A, CDK1, CHCHD3, CHID1, CHST14, CIP2A, CKAP4, CLGN, CLTA, CLTC, CORO1C, CSE1L, CTNNA1, CUX1, CWC22, DDOST, DDX20, DDX21, DDX3X, DHX15, DHX9, DIPK2A, DIS3, DNAAF5, DOCK7, DRG1, DSP, DYNC1H1, EEF1G, EEF2, EFHD1, EFTUD2, EIF2B1, EIF2B2, EIF2B3, EIF2B4, EIF2B5, EIF4A3, EMD, EPRS1, ERLIN2, ERP44, EXT2, FAF2, FANCD2, FANCI, FAR1, FARSA, FLII, FLNA, FLNB, FUCA2, GANAB, GAPDH, GCN1, GEMIN4, GLA, GPC4, GPX8, HACD3, HADHA, HADHB, HAX1, HDHD5, HEATR1, HNRNPC, HNRNPH1, HNRNPM, HNRNPU, HSP90AB1, IARS1, ILF2, IMMT, IPO11, IPO4, IPO5, IPO7, IPO8, IPO9, IRS4, ITPR2, ITPRID2, JUP, KIAA1671, KPNA2, KPNB1, KTN1, LIN7C, LMNB1, LMO7, LSR, MATR3, MCM7, MDN1, MLEC, MOGS, MON2, MPDZ, MTHFD1, MTOR, MYBBP1A, NAA50, NAMPT, NCLN, NEXN, NONO, NOP9, NPEPPS, NUP107, NUP160, NUP205, NUP85, NUP93, OAT, OSBPL8, P3H4, PALM2AKAP2, PATJ, PCNA, PDHB, PIGT, PLEKHG3, PPP1R12A, PPP1R9B, PRKDC, PRPF6, PRPF8, PTPN1, QARS1, RAB1B, RACK1, RANBP2, RARS1, RBM39, RCN2, RPN1, RPN2, RUVBL2, SAAL1, SAMHD1, SDC2, SEC11A, SEC61A1, SFPQ, SHMT2, SIGMAR1, SLC1A5, SLC25A3, SLC3A2, SMC2, SPECC1L, SPTBN2, SRPRB, SRRM2, SRSF1, STAG2, STT3A, STT3B, SVIL, SYNCRIP, TCP1, TECR, TELO2, TFRC, THRAP3, TIMM50, TJP1, TM9SF2, TMED2, TMEM43, TMX1, TMX3, TMX4, TNPO1, TOR1AIP2, TRA2B, TRIM28, TUFM, UACA, UGGT1, UGT2B17, VDAC1, XPO1, XPO4, XPO5, XPO6, XPOT, XRCC5, YAP1, YBX1

Column: jci-136-196495-s116.xlsx-Sheet1-Unnamed_6
Genes (204): ABCE1, ABCF2, ACADM, ACSL3, AFG3L2, AIF1L, AIFM1, ALDH18A1, ALDH1B1, ALYREF, AMOTL1, ARF4, ATAD3A, ATP1A1, ATP2A2, ATP5F1B, ATP5F1C, ATP6V1A, AUP1, CAD, CANX, CCPG1, CCT2, CCT3, CCT6A, CCT8, CDK1, CDK5, CHD4, CHID1, CHST14, CKAP4, CLTC, CSE1L, CUX1, DDOST, DDX1, DDX21, DDX39A, DHCR7, DHX9, DIPK2A, DIS3, DNAJA1, DNAJA2, DNAJB11, DNAJC10, DNAJC3, DPM1, DRG1, DYNC1H1, EARS2, EEF1G, EEF2, EFHD1, EHD4, EIF4A1, EIF4A3, EMD, EPRS1, ERLIN2, ERP44, FAF2, FAR1, FARSA, FASN, FBXO22, FLII, FLNA, FLNB, FUCA2, GANAB, GAPDH, GARS1, GCN1, HACD3, HADHB, HAX1, HDHD5, HEATR1, HNRNPC, HNRNPH1, HNRNPU, HSD17B11, HSD17B12, HSP90AB1, HSP90B1, HYOU1, IARS1, IARS2, IDH3A, IDH3B, IDH3G, ILF2, ILF3, IPO7, IQGAP1, IRF2BP2, ITPR2, ITPRID2, KPNA2, KPNB1, KTN1, LMNB1, LMO7, LUZP1, MARS1, MATR3, MCM3, MCM4, MCM5, MCM7, MDN1, MMS19, MSH2, MTHFD1, NAMPT, NAP1L1, NCLN, NEXN, NONO, NOP56, NPEPPS, NT5DC2, NTPCR, NUP107, NUP205, NUP93, OAT, OS9, P3H1, P4HB, PATJ, PCMT1, PCNA, PDHB, PDIA4, PDIA6, PFKL, PFKM, PHB1, PLOD1, POGLUT2, POLD1, PPIB, PPP1R9B, PRKDC, PRPF8, PTPN1, QARS1, RACK1, RARS1, RBM39, RCN2, RPN1, RPN2, RUVBL1, RUVBL2, SAE1, SAMHD1, SCD, SEL1L, SHMT2, SLC1A5, SLC25A11, SLC25A13, SLC25A3, SMC1A, SMC2, SMC3, SNRNP200, SRPRB, SRSF1, SRSF3, STT3A, SUCLG2, SVIL, SYNCRIP, TCP1, TECR, TELO2, TFCP2, TIMM50, TJP1, TMEM33, TRIM21, TRIM28, TRIP13, TTC13, TUFM, TWF1, TXNDC16, UACA, UBR5, UGGT1, UGGT2, UGT2B17, UMPS, XPO1, XPO5, XPOT, XRCC5, YAP1, YBX1

Column: jci-136-196495-s116.xlsx-Sheet1-Unnamed_11
Genes (339): ABCD3, ABCE1, ABCF1, ABCF2, ACADM, ACSL3, AFG3L2, AGK, ALB, ALDH18A1, ALDH1B1, AMOT, AMOTL1, ARAF, ASNS, ASPH, ATAD3A, ATP1A1, ATP2A2, ATP5F1A, ATP5F1B, ATP5F1C, ATP6V1A, AUP1, CAD, CALD1, CALM1, CAMSAP3, CANX, CCPG1, CCT3, CCT4, CCT5, CCT6A, CDK1, CEP170, CFL1, CHD4, CHID1, CHPF, CHPF2, CHST14, CHSY3, CKAP4, CLPX, CLTC, COLGALT1, COPA, CORO1C, CRTAP, CSE1L, CUX1, DARS1, DBN1, DBT, DDOST, DDX1, DDX17, DDX21, DDX3X, DHCR24, DHCR7, DHX15, DHX9, DIPK2A, DIS3, DNAJA1, DNAJA2, DNAJB12, DNAJC10, DNAJC3, DNAJC7, DOCK7, DPM1, DSP, DYNC1H1, EARS2, EDEM3, EEF1A1, EEF1G, EEF2, EFHD1, EFHD2, EFTUD2, EHD1, EHD4, EIF3I, EIF4A1, EIF4A3, EIF5B, EMC1, EMD, ENO1, EPRS1, ERLIN2, ERO1A, ERO1B, ERP44, EXT2, FAF2, FAR1, FARSA, FASN, FLII, FLNA, FLNB, FOXRED2, FUCA2, GALNT2, GANAB, GAPDH, GARS1, GCN1, GLA, GPC4, GSTP1, GTF2I, GUSB, HACD3, HADHA, HADHB, HDHD5, HELLS, HNRNPA0, HNRNPA1, HNRNPA2B1, HNRNPC, HNRNPH1, HNRNPK, HNRNPM, HNRNPU, HRNR, HS6ST2, HSD17B12, HSP90AA1, HSP90AB1, HSP90B1, HSPA1A, HSPA4, HSPA5, HSPA8, HSPA9, HSPD1, HYOU1, IARS1, IDH3B, IDH3G, IGF2BP1, ILF2, IPO7, IQCB1, IQGAP3, IRS4, ITPR2, ITPRID2, KIAA1671, KPNA2, KPNB1, KTN1, LARS1, LIN7C, LMNB1, LMO7, LRCH3, LRIG2, LRIG3, LRPPRC, LUC7L2, LUZP1, MAGED2, MAGT1, MAN1A1, MAN1A2, MAN2A1, MAP2K7, MARCKS, MATR3, MCM3, MCM4, MCM5, MCM7, MDN1, MGAT1, MGAT5, MOGS, MPDZ, MTHFD1, MYBBP1A, NAGLU, NAMPT, NCLN, NDST2, NEXN, NONO, NOP56, NPM1, NT5DC2, NTPCR, NUCLEOLIN, NUP205, NUP210, NUP93, OAT, OS9, P3H1, P3H3, P3H4, P4HA1, P4HB, PABPC1, PALM2AKAP2, PALS1, PATJ, PAWR, PCMT1, PCNA, PDIA3, PDIA4, PDIA5, PDIA6, PELO, PFKL, PFKM, PFKP, PHB2, PHGDH, PIGT, PKM, PLEC, PLOD1, PLOD2, PLS3, PML, POGLUT1, POGLUT2, POGLUT3, POLR2B, POMGNT2, PPIB, PPP1CA, PPP1R12A, PPP1R12B, PPP1R9B, PRDX1, PRKDC, PRPF8, PTPMT1, QARS1, RACK1, RAI14, RAN, RANBP2, RARS1, RBM39, RBMX, RPN1, RPN2, RUVBL2, SAMHD1, SCAP, SCD, SCPEP1, SEC22B, SEC61A1, SEL1L, SERBP1, SERPINH1, SFPQ, SHMT2, SIL1, SLC1A5, SLC25A11, SLC25A13, SLC25A17, SLC25A22, SLC25A3, SLC3A2, SLIT2, SMC1A, SMC2, SMC3, SMC4, SMPD4, SNRNP200, SPECC1L, SPTAN1, SPTBN1, SPTBN2, SRPRB, SRSF1, SRSF3, STT3A, STT3B, SUCLG2, SULF2, SUMF2, SVIL, SYNCRIP, TAF6L, TARS2, TCP1, TECR, TFRC, THRAP3, TJP1, TM9SF3, TMED2, TMEM131, TMEM33, TMOD1, TMOD3, TMPO, TMTC3, TOR3A, TRIM21, TRIM28, TTC13, TTC17, TUFM, TWF1, TXNDC11, TXNDC16, UACA, UBR5, UGGT1, UGGT2, UGT2B17, UGT8, UMPS, UTRN, VIM, XPO1, XPO5, XPOT, XRCC5, XRCC6, YBX1, YWHAQ, ZC3HAV1

Column: jci-136-196495-s117.xlsx-Sheet1-Gene_name
Genes (1262): ABCA1, ABCA12, ABCB1, ABCB5, ABCC4, ABHD2, ABLIM2, ACAP1, ACBD7, ACKR3, ACOX2, ACSL3, ACSM1, ACSM3, ACTL10, ACVR1C, ADAM12, ADAM32, ADAM7, ADAP1, ADCY1, ADCY2, ADD2, ADD3, ADGRB2, ADGRF1, ADGRF4, ADGRF5, ADGRL2, ADORA1, ADRA2A, ADRA2C, ADRB2, AFF2, AFF3, AGBL4, AGXT, AHNAK, AKAP12, ALCAM, ALDH2, ALDH3B2, ALDH4A1, AMACR, AMIGO2, AMOTL1, AMPH, ANGPTL2, ANK1, ANKRD29, ANKRD62, ANKS6, ANLN, ANO1, ANO2, ANO4, ANOS1, ANTXR1, ANXA9, AOC1, AOX1, APLN, APLP1, APOBEC3A, APOBEC3B, ARHGAP11A, ARHGAP11B, ARHGAP28, ARHGEF25, ARHGEF39, ARK2C, ASCL1, ASF1B, ASGR1, ASPM, ASPNAT, ASRGL1, ASS1, ASZ1, ATAD2, ATAD5, ATG3, ATP10A, ATP2A1, ATP2B1, ATP5MC1, ATP8A1, ATP8A2, ATRNL1, ATXN1, AUNIP, AURKA, AURKB, AUTS2, AZGP1, B3GNT5, B3GNT6, B4GALNT3, BACE2, BARD1, BARX1, BARX2, BCAT1, BCHE, BCL11A, BCL2L12, BCL2L14, BEAN1, BEND4, BEND6, BEX1, BHLHE40, BICD2, BIRC5, BLM, BMERB1, BMP2, BMP7, BMPR1B, BRCA1, BRCA2, BRDT, BRINP1, BRINP2, BRIP1, BTC, BTLA, BTN3A2, BUB1, BUB1B, C18orf54, C19orf81, C1orf21, C20orf144, C2orf72, C3orf70, C3orf80, C5AR1, C5orf34, C8orf34, CA11, CA12, CA9, CABP2, CACNA1C, CACNA1G, CADM1, CADM2, CALCA, CAMK1D, CAMK2B, CAMK2N1, CARD6, CARTPT, CASP10, CASP5, CAV2, CBFA2T3, CBLN2, CCDC141, CCDC148, CCDC150, CCDC154, CCDC184, CCDC30, CCDC60, CCDC80, CCDC83, CCDC92, CCL8, CCNA2, CCNB1, CCNB2, CCNF, CCR2, CCSER1, CCT6B, CD163L1, CD177, CD200, CD55, CDC20, CDC25B, CDC25C, CDC45, CDC6, CDCA2, CDCA3, CDCA5, CDCA8, CDH13, CDH20, CDH8, CDK1, CDK2, CDKN2C, CDKN3, CDT1, CELF2, CENPA, CENPE, CENPF, CENPH, CENPI, CENPK, CENPL, CENPM, CENPN, CENPO, CENPU, CENPVL3, CENPW, CEP128, CEP152, CEP55, CERK, CERS1, CFAP107, CFAP43, CFAP65, CFAP69, CHEK1, CHEK2, CHN2, CHODL, CHRD, CHRM3, CHRNA2, CHRNA7, CHST1, CHST10, CIP2A, CIT, CKAP2L, CKB, CKMT1B, CKS1B, CKS2, CLDN8, CLIC2, CLSPN, CLUL1, CNN3, CNTN2, CNTN5, CNTNAP2, CNTRL, COBL, COL13A1, COL4A6, COL5A1, COLEC12, COLGALT2, COQ10A, COX7B2, COXFA4L2, CPAP, CPED1, CPNE3, CPNE4, CPPED1, CPS1, CRAT, CREB3L1, CRISP2, CRISP3, CROT, CRYM, CSGALNACT1, CSRNP3, CTIF, CTNND2, CTSV, CTTNBP2, CTXN1, CTXN3, CUBN, CUZD1, CX3CR1, CXXC5, CYFIP2, CYP11A1, CYP2C9, CYP2E1, CYP39A1, CYP46A1, CYP4F8, CYYR1, DAB1, DAB2IP, DAPK1, DAPL1, DBF4, DBF4B, DCLK1, DDC, DDIAS, DEFB132, DEGS2, DEPDC1, DEPDC1B, DERL3, DHRS13, DHRS2, DHRS7, DIAPH3, DIO3, DIPK2B, DIRAS3, DLEC1, DLG2, DLGAP5, DLX1, DMBX1, DMGDH, DMRT3, DNAAF11, DNAH10, DNAH8, DNAI7, DNASE2B, DOCK8, DOK5, DPP4, DPYSL3, DSCC1, DTL, DTNA, DTX1, DTX3, DUSP5, DYNC1I1, DYNLT2, DYRK3, E2F1, E2F2, E2F7, E2F8, EBF1, EBF2, EBP, ECT2, EDA2R, EDNRA, EFCAB6, EFCC1, EFHC2, EFHD1, EFNA3, EFNA5, EGFR, EGR1, ELF5, ELFN2, ELL2, ELOVL5, EME1, EMID1, EMX1, ENDOD1, ENO2, ENTREP2, EPB41L3, EPB41L4A, EPHA2, EPHA3, EPHA5, EPHA6, EPHB1, EPHB6, EPS8, ERC2, ERCC6L, ESAM, ESCO2, ESPL1, ESRRG, ETS1, EVC, EXO1, F2RL1, F3, F7, FAAP24, FADS1, FADS2, FAM110B, FAM13C, FAM153A, FAM167A, FAM174A, FAM20C, FAM234B, FAM78B, FANCA, FANCB, FANCD2, FANCG, FANCI, FAS, FAT2, FBN1, FBXO2, FCN2, FERMT2, FFAR2, FGF12, FGF13, FGF18, FGFR2, FGFR3, FGG, FHL1, FHOD3, FIBIN, FKBP5, FLRT1, FLT4, FMN1, FMO5, FOS, FOXF2, FOXM1, FRAS1, FREM1, FRK, FRY, FSD1, FUT3, FXYD3, FZD4, FZD5, FZD9, GABRB2, GAL, GALNT17, GALNT3, GALNT7, GALNTL6, GAREM1, GAS2L3, GASK1B, GBP1, GBP2, GCKR, GCSAM, GGCT, GINS1, GINS2, GINS4, GJB1, GJB2, GJC1, GLA, GLI3, GLIPR2, GLIS2, GLMP, GLRB, GLRX, GLYATL1, GNAI1, GNB4, GNMT, GPA33, GPD1, GPER1, GPR137C, GPR158, GPR19, GPSM2, GRAMD1B, GRB10, GREB1, GRID1, GRIP1, GRM8, GRPR, GSTA1, GSTA2, GTF2IRD2, GTSE1, H2AC11, H2AX, H2BC11, HACD1, HAO2, HASPIN, HAUS8, HDGFL3, HECW2, HELLS, HERC3, HES2, HEY2, HFM1, HGD, HHAT, HIC1, HJURP, HMGCS2, HMGN5, HMMR, HOMER2, HPGD, HR, HRH2, HRK, HROB, HS3ST1, HS6ST3, HSD17B11, HSD17B14, HSD3B1, HSH2D, HSPB1, HSPB8, HTR3A, HTR5A, HTR7, HTRA1, ID4, IFI27L2, IFI44, IFIT3, IGF1R, IGF2BP2, IGFBP3, IGSF11, IGSF5, IKZF2, IL15, IL20RA, IL22RA1, IL36RN, IL6R, INAVA, INCENP, INHBA, INHBB, INPP4B, IQGAP2, IQGAP3, IRS1, IRX2, ISX, ITGA10, ITGA3, ITGA8, ITGB4, ITPRIP, JHY, JPH1, KALRN, KBTBD11, KCND3, KCNG1, KCNH3, KCNK3, KCNMA1, KCNN2, KCNQ1, KCNU1, KCTD12, KIAA0319, KIF11, KIF14, KIF15, KIF18A, KIF18B, KIF1A, KIF20A, KIF20B, KIF21B, KIF22, KIF23, KIF24, KIF2C, KIF4A, KIF5A, KIF7, KIRREL1, KITLG, KL, KLF7, KLHDC7B, KLHL31, KLHL32, KLK2, KLK3, KLRG2, KNDC1, KNL1, KNSTRN, KNTC1, KPRP, KRCC1, KREMEN2, KRT14, KRT19, KRT2, KRT6C, KRT75, KRTAP5-1, LAMA1, LAMA3, LAMB3, LAMC2, LARP6, LAT2, LBP, LCN2, LCP1, LDLRAD1, LDOC1, LGMN, LGR4, LHFPL6, LIAT1, LIG1, LINGO1, LINGO3, LINGO4, LMNB1, LONRF2, LOX, LPAR1, LPAR3, LPAR6, LPIN1, LPL, LPO, LRG1, LRP1, LRR1, LRRC32, LRRC4C, LRRC73, LRRC75A, LRRC8C, LRRC9, LRRIQ1, LRRK2, LRRN1, LRRN2, LRRTM3, LUM, LURAP1L, LUZP2, LY96, LYRM9, MAB21L3, MAB21L4, MACROH2A2, MAD2L1, MAF, MAGEA11, MAGI2, MALL, MALT1, MAML2, MAP2, MAP2K6, MAP3K15, MAP7D2, MASTL, MB21D2, MBNL2, MBOAT2, MCCC2, MCF2L, MCM10, MCM2, MCM4, MCM5, MCM7, MCM8, MCTP1, MDC1, MDGA1, MDH1B, MDK, MEGF11, MEIS1, MELK, MELTF, MESP1, MFAP3L, MFSD6, MGAT4A, MICAL1, MKI67, MMP16, MMP7, MND1, MOGAT2, MOXD1, MPZL2, MSLN, MSMB, MSRB3, MSX2, MT1G, MTFR2, MUC13, MUCL1, MXD3, MYBL2, MYCN, MYH15, MYO1B, MYO7B, MYOM2, MYRIP, NANOS1, NAP1L2, NAP1L3, NAT14, NAV2, NCAM1, NCAM2, NCAPD2, NCAPG, NCAPG2, NCAPH, NCKAP5, NDC80, NDRG1, NECAB2, NEFH, NEIL3, NEK11, NEK2, NELL2, NEMP1, NEURL1B, NFASC, NGF, NHS, NIPSNAP3A, NIPSNAP3B, NKAIN3, NKD2, NKX1-2, NKX3-1, NKX6-1, NLGN1, NLRP1, NLRP11, NNMT, NNT, NOD1, NOS1, NOTUM, NOVA1, NOX5, NPC1, NPR3, NR2F1, NR3C1, NR4A2, NRCAM, NRG3, NRG4, NRGN, NRTN, NRXN1, NRXN2, NRXN3, NSG1, NT5DC3, NTF3, NTM, NTRK2, NTS, NUDT1, NUDT8, NUF2, NUP62CL, NUSAP1, NXPE1, OBSL1, ODAM, OIP5, OLFM1, OLFM2, OLIG1, OPRL1, OR51E1, OR51E2, OR5B12, OR5B2, ORAI2, ORC1, ORC6, ORM1, ORM2, OSBPL10, OTUD7A, OTULINL, P2RY1, P3H2, PAEP, PAK5, PAPLN, PARD3B, PARPBP, PAX1, PAX2, PBK, PCBP3, PCDH18, PCDH19, PCDHAC2, PCDHB10, PCDHB12, PCDHB14, PCDHB15, PCED1B, PCLAF, PCLO, PCOLCE2, PCSK5, PDE10A, PDE1A, PDE2A, PDZD2, PEAK1, PEX10, PFKFB4, PGC, PGLYRP2, PGM5, PGR, PI15, PIF1, PIGZ, PIK3R5, PIMREG, PIRT, PKIA, PKMYT1, PKNOX2, PLA1A, PLA2G2A, PLA2G2F, PLA2G4D, PLA2G4E, PLA2G7, PLAAT1, PLAC1, PLAGL1, PLCB4, PLCH1, PLCL2, PLD1, PLEKHG1, PLEKHG6, PLIN4, PLK1, PLK4, PLOD2, PLPP4, PLPPR1, PLPPR4, PLXDC1, PLXNA2, PMEPA1, PMP22, POC1A, POLE2, POLQ, POTEF, POU2AF2, POU2AF3, PPFIA2, PPFIA4, PPIL6, PPM1L, PPP1R12B, PPP1R14C, PPP1R3F, PPP1R9A, PPP2R2C, PRC1, PRDM1, PRDM5, PREX2, PRIM1, PRKACB, PRKCD, PRKCH, PRKCQ, PRKD1, PRKG2, PRKN, PRLR, PROS1, PROX1, PRPH, PRR11, PRR16, PRRT2, PRRX1, PRSS1, PRSS3, PSD3, PSMC3IP, PSRC1, PTCH1, PTCHD1, PTCRA, PTGER3, PTHLH, PTPN21, PTTG1, PWWP3B, PYGL, RACGAP1, RAD51AP1, RAD54B, RAD54L, RAI2, RANBP3L, RARB, RASAL1, RASGEF1C, RASL10B, RBMS3, RBP5, RCSD1, REEP1, RELL2, RELN, RERG, RET, RFTN1, RGS4, RHOBTB3, RIMS4, RIN2, RMI2, RND3, RNF150, RNF180, RNF208, ROPN1B, ROR2, RORC, RPS18, RRM2, RSPH1, RUMY1, RUMY2, RUMY3, RUMY4, RUNDC3B, RUNX1, S100A16, S100P, S1PR3, SACK1D, SALL4, SAMD11, SAMD13, SATB2, SATL1, SBK1, SCD, SCG5, SCGB1D2, SCGB2A1, SCNN1B, SCNN1G, SCRG1, SDC1, SDR9C7, SEMA3C, SEMA5A, SEMA6B, SEMG1, SEPTIN3, SERPIND1, SERPINE2, SERPINF2, SERTAD4, SEZ6, SFN, SFXN3, SGCB, SGCD, SGCZ, SGK2, SGO1, SGO2, SGPP2, SH3GL2, SH3GL3, SH3RF3, SH3TC2, SHC2, SHC4, SHCBP1, SHH, SHISA2, SHISA9, SIGIRR, SIPA1L2, SIRPA, SKA1, SKA3, SLAIN1, SLC15A2, SLC1A3, SLC22A10, SLC22A15, SLC22A23, SLC24A3, SLC25A29, SLC2A10, SLC2A12, SLC2A13, SLC2A3, SLC2A9, SLC35F3, SLC36A1, SLC37A2, SLC44A5, SLC45A3, SLC4A10, SLC5A1, SLC6A12, SLC6A17, SLC6A6, SLC9A3, SLCO3A1, SLITRK2, SMAGP, SMC4, SMCO3, SMOC2, SMPD3, SMYD2, SNAI2, SNAP91, SNTB1, SOBP, SOCS1, SOD3, SORCS1, SOWAHB, SP8, SPACA6, SPAG16, SPAG5, SPARC, SPARCL1, SPART, SPATA17, SPATA18, SPATA4, SPC24, SPC25, SPEG, SPOCK1, SPRR1A, SPRR2D, SPTBN1, SPTLC3, SPX, SRGN, SSBP2, ST6GALNAC1, ST7, ST8SIA2, ST8SIA4, STAC, STARD13, STC1, STEAP1, STIL, STING1, STK32A, STK39, STMN1, STON1, STRIP2, STX19, STXBP5L, STXBP6, SULF2, SUSD4, SUV39H1, SV2B, SV2C, SWAP70, SYBU, SYCE2, SYN2, SYT13, SYT17, SYT3, SYT9, SYTL2, SYTL3, TACC1, TACC3, TAFA2, TAGLN2, TBX10, TBX2, TCAF2, TCEAL2, TCIM, TDRD6, TENM1, TENM2, TENM4, TET1, TEX15, TFCP2L1, TFF3, TFPI, TGFB1, TGFBR2, TGM3, THBD, THNSL2, THRB, THSD7B, TICRR, TIFA, TIMELESS, TIMP3, TK1, TLL1, TLR3, TM4SF1, TM4SF18, TMC1, TMCC3, TMEFF2, TMEM108, TMEM132B, TMEM132E, TMEM144, TMEM163, TMEM170B, TMEM175, TMEM179, TMEM184C, TMEM45B, TMEM59L, TMOD2, TMPRSS11E, TMPRSS2, TMPRSS4, TMPRSS6, TMSB15A, TMT1A, TMTC2, TNFAIP8, TNFRSF10C, TNFRSF13C, TNFSF10, TNFSF15, TNS4, TOP2A, TOX3, TPBG, TPBGL, TPO, TPX2, TRAF1, TRAIP, TRIB2, TRIM2, TRIM54, TRIP13, TROAP, TRPC1, TSHZ3, TSKU, TSLP, TSPAN2, TSPAN7, TTC28, TTC9, TTK, TTPA, TTR, TUBA1B, TUBA3D, TUBA3E, TUBAL3, TUBB4A, TYMS, TYRP1, UBE2C, UBE2QL1, UBE2T, UGT1A3, UGT1A8, UGT2B15, UGT2B17, UGT2B28, UGT2B4, UGT8, UNC13A, UNC13C, UNC5B, UNC80, USP43, UST, VANGL2, VARS2, VAV3, VCX3A, VCX3B, VIM, VIPR2, VSTM2L, VWF, WDHD1, WDR17, WDR62, WDR72, WFIKKN1, WLS, WNT10A, WNT5A, WNT8B, WSCD1, WWTR1, XRCC2, ZBTB16, ZBTB43, ZC3H12A, ZC3H12B, ZCCHC18, ZDHHC2, ZIC3, ZMAT1, ZMYND10, ZMYND12, ZNF214, ZNF219, ZNF273, ZNF334, ZNF367, ZNF385B, ZNF423, ZNF454, ZNF492, ZNF536, ZNF585B, ZNF629, ZNF695, ZNF711, ZNF93, ZWILCH, ZWINT

Column: jci-136-196495-s119.xlsx-Sheet1-Gene
Genes (14): BRIP1, CCNB1, CCNB2, CHEK2, E2F1, EME1, EXO1, FANCB, FANCD2, FANCI, POLQ, RAD51AP1, UBE2T, XRCC2

Column: jci-136-196495-s121.xlsx-Figure_4C-Unnamed_1
Genes (6): BRCA1, BRCA2, PARP2, PRKDC, XRCC2, XRCC3
